Source: Rummagene, which extracts columns of genes from supplementary tables. Genes are given as human symbols even where the study used another organism, and not in the table's order.

Genes (33): GET1, PSMG1, HMGN1, DOP1B, KCNJ6, BRWD1, B3GALT5, MX2, CBR1, FAM3B, MORC3, CLDN14, BACE2, DYRK1A, KCNJ15, SH3BGR, ETS2, TTC3, CHAF1B, CBR3, PCP4, LCA5L, HLCS, SIM2, ERG, SETD4, VPS26C, RIPPLY3, PIGP, IGSF5, ITGB2, DSCAM, MX1
Column: jkag173_supplementary_data.pdf-0-Names_of_human_genes

Paper: PMC13535499
